Paper: PMC9763622
Gene lists read by software from the paper's tables and supplementary files (Rummagene). Names were converted to human gene symbols, whatever the organism studied; row order is not kept.

Column: DataSheet1.docx-0-Gene
Caption: Click here for additional data file
Genes (5): CXCL9 IL12B LCK NFKB2 PIK3CG
